Source: Rummagene, which extracts columns of genes from supplementary tables. Genes are given as human symbols even where the study used another organism, and not in the table's order.

Genes (22): AGRP, ANKK1, CADM1, CNR1, CNTF, COMT, DRD2, DRD4, EPHX2, ESR1, FOXP1, FTO, GHRL, HTR1B, MC4R, MGMT, NR3C1, NTRK2, OPRM1, PTBP2, SLC6A3, SLC6A4
Column: 40337_2022_Article_717.nxml--Gene
Caption: See Sect. Introduction and Table **2**  Genes and polymorphisms identified in the development of EDsCADM1MGMTFOXP1PTBP2HTR1BAGRPSLC6A4OXT-RESR1EPHX2CNTFCNR1DRD2DRD4COMTFTONR3C1NTRK2GRGHRLMC4RANKK1DAT1OPRM1BNDF

Paper: PMC9847054
